Paper: PMC5392597
Source: Rummagene, which extracts columns of genes from supplementary tables. Genes are given as human symbols even where the study used another organism, and not in the table's order.

Column: gim2016119x1.docx-0-Probe_group_1
Caption: Click here for additional data file
Genes (106): ABCA4, ADAM9, ADGRA3, AIPL1, ARL2BP, ARL6, BBS1, BBS2, BEST1, C1QTNF5, CA4, CACNA1F, CACNA2D4, CDHR1, CERKL, CFH, CLRN1, CNGA1, CNGA3, CNGB1, CNGB3, CNNM4, CRB1, CRX, DHDDS, DHX38, EFEMP1, ELOVL4, EMC1, EML4, EYS, FAM161A, FSCN2, GUCA1A, GUCA1B, GUCY2D, HGSNAT, HK1, HMCN1, IDH3B, IFT172, IMPDH1, IMPG1, IMPG2, KCNV2, KIAA1549, KIZ, KLHL7, LRAT, MAK, MERTK, MVK, NEK2, NEUROD1, NR2E3, NRL, OFD1, OR2W3, PDE6A, PDE6B, PDE6C, PDE6G, PDE6H, PITPNM3, POC1B, PRCD, PROM1, PRPF3, PRPF31, PRPF4, PRPF6, PRPF8, PRPH2, RAB28, RAX2, RBP3, RCBTB1, RDH12, RDH5, RGR, RHO, RIMS1, RLBP1, ROM1, RP1, RP1L1, RP2, RP9, RPE65, RPGR, RPGRIP1, SAG, SEMA4A, SF3B2, SLC7A14, SNRNP200, SPATA7, TIMP3, TOPORS, TTC8, TTLL5, TULP1, UNC119, USH2A, ZNF408, ZNF513

Column: gim2016119x1.docx-1-Probe_group_2
Caption: Click here for additional data file
Genes (35): ARHGAP4, CCNQ, CCP110, CDR2, DCTN5, DCUN1D3, DMD, ERN2, GPM6A, HS3ST2, IKBKG, KNOP1, LDAF1, MCF2, MECP2, METTL9, MPP1, NEIL3, NOMO2, OPN1LW, OPN1MW, OPN1MW2, PLK1, PNCK, RAB39B, RPS15A, SCNN1G, SPCS3, SSR4, THUMPD1, VBP1, VEGFC, WDR17, ZIC3, ZNF185

Column: gim2016119x1.docx-2-Probe_group_3
Caption: Click here for additional data file
Genes (21): AAR2, BCAS2, CD2BP2, CNOT3, EFTUD2, GPKOW, IK, MFAP1, NKAP, PCBP1, PRPF19, RNF113A, SF3B3, SF3B4, SLU7, SMNDC1, SMU1, SNU13, U2AF2, WDR83, ZNF830

Column: gim2016119x1.docx-5-Gene
Caption: Click here for additional data file
Genes (23): ADAM9, ADGRA3, ARL6, CD2BP2, CFH, CNGA1, CNNM4, CNOT3, FSCN2, GPKOW, GUCY2D, HGSNAT, IK, PDE6G, PRPF8, RCBTB1, RP2, RPE65, RPGRIP1, SCNN1G, SEMA4A, USH2A, WDR83

Column: gim2016119x1.docx-8-Gene_s
Caption: Click here for additional data file
Genes (22): ADAM9, ADGRA3, ARL6, BEST1, CD2BP2, CFH, CNGA1, CNNM4, CNOT3, GPKOW, HGSNAT, IK, KCNV2, PRPF8, RCBTB1, RP2, RPE65, RPGRIP1, SCNN1G, SEMA4A, SPATA7, USH2A
